Paper: PMC11147761
Source: Rummagene, which extracts columns of genes from supplementary tables. Genes are given as human symbols even where the study used another organism, and not in the table's order.

Column: 41375_2024_2206_MOESM2_ESM.pdf-4-Hugo_Symbol
Genes (15): ATM ATR BRAF EGFR ERBB4 FGFR3 FLT3 HRAS KRAS MSH6 NF1 NRAS SMC1A STAG2 TP53
